Paper: PMC4314801
Source: Rummagene, which extracts columns of genes from supplementary tables. Genes are given as human symbols even where the study used another organism, and not in the table's order.

Column: 12863_2014_160_MOESM3_ESM.xlsx-Sheet1-Genes_in_XP-CLR_region
Genes (131): FLVCR2, EPHX2, JAK2, SFXN1, ZAP70, H3-5, DPYD, DPP4, SHOC2, ARHGAP10, ABCB11, RAPGEF4, DNMT3A, CDCA7, CBX1, CTNND2, CD24, SMARCE1, OLA1, ATP6V1H, MAN2A1, CSRNP3, CEP57L1, DYNC1I2, MYO16, DNAH8, TPD52L3, GAD1, SLC25A24, ABTB3, SEC63, PDZD2, TGFB2, STARD4, SNAP91, TFAP2C, NKIRAS1, CARD10, GOT1, SFT2D2, CDC40, SLC4A10, ARHGAP25, EXT1, LRRC74A, RREB1, NOSTRIN, DCAF17, PUM2, ADAM18, DDO, ARMC2, CCDC141, SNX3, SLC25A46, CAMK4, KLHL29, DTNB, CHCHD3, ITSN2, PPP1R3G, WNT7B, KRT23, SRFBP1, TANC2, UBE3D, TRAF3IP2, GAS6, NPTXR, KCNJ4, IGSF3, FAM76B, SLC22A4, MGAT5B, RAC2, RIOK1, FAM228A, NR3C2, SDC1, RRP15, NCOA1, LRP4, THRB, JCAD, ARHGAP6, RPF2, WIPF1, SEPTIN9, NFIB, OSBPL6, TLK1, CNNM1, ATF2, CIRSR, GPR155, DNAJC27, TBC1D32, TNS4, TEX29, AMBRA1, CALCOCO1, RPTOR, HAT1, UPK3A, XIRP2, MFNG, RFLNA, SH3BGRL2, ACSL6, MAP3K8, CCDC82, VSNL1, C8A, HRH2, RAD51AP2, ECRG4, PLA2G6, PRMT9, LRGUK, GLDC, CIB4, SMC6, CHRNA1, PTK2B, RDH14, PSAP, ZNF385B, TYRP1, IL33, CYTH4, CACNA1I

Column: 12863_2014_160_MOESM2_ESM.xlsx-Sheet1-Genes_in_XP-EHH_regions
Genes (119): HAT1, STK32B, RASA3, CLDN10, DNAH8, GALNT3, ASXL2, SLC13A1, OLA1, SHOC2, CD36, AK5, CSRNP3, PDE10A, PDS5A, RFLNA, ACSL6, DNMT3A, PDZD2, CACNA1I, UBE2O, ZNF217, TMEM143, OSBPL6, OTOA, R3HCC1L, GAS6, DTNB, FAM174A, GAD1, SNX24, KIF6, BTBD9, LIN52, MSRA, CWC22, DNAJC27, ADPRHL1, SYNGR1, TMEFF2, CDCA7, APBB2, NYAP2, MRPL15, PAX2, ESRRB, SLC9D1, YTHDC2, SLC4A8, TUBGCP3, PBX3, TACC1, SMC6, VSNL1, AMBRA1, TBC1D22A, RHOH, MAP3K8, DEFB1, WDR27, E2F6, TRPS1, CCNT1, PDGFB, FTMT, ACTRT2, ZNF474, DPP4, SLC25A46, HRH2, MAN1A1, KANSL1, SH3PXD2A, RBM47, SCN2A, XIRP2, CCDC141, SLC4A10, ZFAND2A, JCAD, MSGN1, SEPTIN9, LGALS2, CYRIA, SRFBP1, RRP15, WDR19, N4BP2, CYTH4, PSMD12, MCF2L, SCN3A, SLC25A28, PTK2B, USP40, ACP2, ADCY3, SFXN1, DYNC1I2, ABTB3, FIGN, LAPTM4A, CARD10, MPZL1, TRIM36, ATP9A, FRZB, SCN9A, CSMD3, UBE2K, GLO1, HSD17B12, ZDHHC22, CALCOCO1, SPINK9, MYO16, GORASP2, TMTC4, SVIL
